Paper: PMC10027601
Source: Rummagene, which extracts columns of genes from supplementary tables. Genes are given as human symbols even where the study used another organism, and not in the table's order.

Column: 10490_2023_Article_9879.nxml--Code
Genes (11): DYNC1I2, IKBKG, PI3, PRTN3, SERPINA1, SERPINA4, SERPINB1, STAG1, STAG2, STAG3, TMEM37
